Paper: PMC3488333
Source: Rummagene, which extracts columns of genes from supplementary tables. Genes are given as human symbols even where the study used another organism, and not in the table's order.

Column: 1477-7827-10-82-S1.txt--Gene_symbol
Caption: (R) fertility bull. Each sample is represented by a vector containing all detected probes (**1**)  Additional file 1Table S1. Complete microarray output for the samples  Click here for file
Genes (77): ABCB11 ADAMTSL1 ADARB1 AFP AGO2 AMBP ANXA7 APOH APP ATOH1 ATP2A2 CALY CCL20 CCNB2 CD80 CDX4 CEP55 CHGB COMMD3 DICER1 DIRAS2 DLGAP5 DROSHA FABP1 FGF22 GABRA4 GABRA6 GRM3 GUCA2B HMGCR IL36G ITGA6 ITGB7 ITIH2 KIF20A KIF4A LGI1 LIN28A LOXL1 LUM MAB21L1 MAP3K14 MGAM MMP1 MYL6 NAP1L3 NCOA6 NDC80 NEFM NRGN OCRL OMG OR1F1 OR5V1 PBK PIK3R1 PNLIP PRKRA RB1 RSAD1 RUNDC3A RXFP3 S100P SCRG1 SERPINB2 SHH SLC5A2 SLC8A1 SPARCL1 SPIB ST18 STMN2 STMN4 TAF8 TARBP2 TFF1 ZIM3
